Source: Rummagene, which extracts columns of genes from supplementary tables. Genes are given as human symbols even where the study used another organism, and not in the table's order.

Genes (96): ANG, BLVRB, BTD, C1orf56, C2, C4BPA, C4BPB, C7, C9, CAMP, CANX, CAST, CCL14, CCL5, CD14, CD163, CFHR3, CFHR5, CLEC3B, COL1A1, CPN1, CRTAC1, DBH, F11, FAH, FCGR3A, FCGR3B, FSTL1, GAPDH, GP5, GPX3, GRN, GSN, GSR, HINT1, HPRT1, ICAM1, IGF2, IGFALS, IGFBP2, IGFBP5, JCHAIN, KRT1, KRT14, LASP1, LBP, LCN2, LGALS3BP, LIMS1, LMAN2, LPA, LRG1, LTBP1, LTBP2, LTF, MBL2, MMP2, MMRN1, MST1, MYRF, PCOLCE, PEBP1, PF4, PF4V1, PHPT1, PON1, PPBP, PRDX2, PRDX6, PRG4, PROS1, PSMD9, QSOX1, SELENOP, SERPIND1, SERPINF1, SERPINF2, SFTPB, SHBG, SOD1, SPARC, SPARCL1, SPINK1, SRGN, TFPI, TGFB1, TGFBI, THBS1, TIMP1, TPI1, TRIM37, VCAM1, VWF, YWHAG, YWHAZ, ZYX
Column: v1.xml-Table_1-Unnamed_0

Genes (9): APOA2, AZGP1, CCL5, ICAM1, LBP, LTF, PPBP, THBS1, TIMP1
Column: v1.xml-Table_2-Gene_symbol

Genes (6): CCL5, ICAM1, LBP, PPBP, THBS1, TIMP1
Column: v1.xml-Table_3a-Marker_candidate

Paper: PMC3090497
